Paper: PMC11921637
Gene lists read by software from the paper's tables and supplementary files (Rummagene). Names were converted to human gene symbols, whatever the organism studied; row order is not kept.

Column: 12943_2025_2282_MOESM4_ESM.docx-3-Metastasis_promoting_-_continued
Genes (5): ENO1, LOXL4, HSPA5, PKM, TPX2
